Paper: PMC5817175
Gene lists read by software from the paper's tables and supplementary files (Rummagene). Names were converted to human gene symbols, whatever the organism studied; row order is not kept.

Column: IJBMS-21-309.nxml--Gene
Caption: against the internal reference of GAPDH. The primers for Q-PCR analysis are listed in **Table 1**  Primer pairs used in Q-PCR analysis are listed as followsType I CollagenType III CollagenFibronectinα-SMACTGFPCNATGF-β1TGF-β3VEGFPAI-1SMAD-7MMP2MMP9MMP13IL-6MCP-1α-TNFTIMP-1VEGFRPDGFGAPDH
Genes (12): CCL2, CCN2, GAPDH, IL6, KDR, MMP13, MMP2, MMP9, PCNA, SERPINE1, TIMP1, VEGFA
